Paper: PMC10682907
Gene lists read by software from the paper's tables and supplementary files (Rummagene). Names were converted to human gene symbols, whatever the organism studied; row order is not kept.

Column: JEV2-12-12381.nxml--Gene_name
Caption: A total of **1**  Identification of the differentially expressed human proteins in NI‐F2 and TF‐F2TNFCXCL8IL1BFAM49BHLA‐BMFSD2AMARCKSCPNE1TTYH2RAB18GSTA3DNAJC5RAP2CAHCYTCP1SPP1PLSCR1DPP7ADH5SRCIL1RAPP2RX4CD2APSTX11CCT6AGNA15FMNL3MMP9SARSPEF1PPT1TPI1CAPN7ALDOCVDAC2STXBP2RPL35ARTN3RPL18ACPMVARSVPS29FASNLNPEPMYOFXRCC5HVCN1ANXA7IGSF8DDX3XMAN2B1MYO1GABCA1MTHFD1DDX6ANXA6DNAJA2ATP1B3VPS4ACD82RFTN1LCP1CCT8ITGB3PFN1ATP2B1AHNAKHSPA1BSH3GL1ITM2BIGHG1EHD4IGHA1TNFAIP3SYNCRIPARHGDIBFCGRTSFNIGHG3FABP5DCDSUSD3CAPGSYNGR2CPAGRNSDC2PLD3SLC9A3R1YWHAQADAM10HIST2H3AYWHAGZC3HAV1SLC43A3HNRNPMIGHG2SERPINA1TYROBPACPPAPOA1C3HPC4BSLAMF8TFEVLIFNGR1PTGFRNDOCK10TPD52L2SPNFGALAPTM5YWHAEDCPSITGAMCIB1ITGAXITGA6CPNE8ITGB1SRMYWHABTPM3MMP14FAM129BPSMD12SRGAP2CYFIP1ITGA5MAP4K4IST1CROCCCHMP2API4KALDHARAP1AITGALARHGDIASLC2A5GRB2MFI2HEG1
Genes (138): PFN1, YWHAG, HEG1, SYNGR2, CYRIB, C4B, MYO1G, SLC43A3, RAP2C, IL1RAP, ITGA6, CIB1, CPNE8, RTN3, AHNAK, IL1B, TPI1, SRGAP2, ALDOC, CYFIP1, CAPG, CPM, PI4KA, IST1, ITGAL, DNAJC5, PLSCR1, APOA1, GSTA3, CHMP2A, PLD3, DCD, ARHGDIA, MAP4K4, YWHAQ, ANXA7, TYROBP, ZC3HAV1, EVL, YWHAE, P2RX4, RAP1A, ARHGDIB, SRC, STX11, CAPN7, MMP9, SH3GL1, TNF, SPN, DPP7, AGRN, GNA15, H3C15, ABCA1, EHD4, MFSD2A, RFTN1, ACP3, DDX3X, ITGA5, DCPS, SLAMF8, STXBP2, VPS29, RPL35A, SERPINA1, FGA, FABP5, XRCC5, DNAJA2, ITGB3, ATP2B1, CCT6A, SDC2, ITM2B, HSPA1B, HP, CD82, SRM, SYNCRIP, PPT1, TNFAIP3, SUSD3, VDAC2, IGSF8, IFNGR1, LNPEP, MYOF, DDX6, RPL18A, TCP1, TF, TTYH2, MMP14, CPNE1, DOCK10, RAB18, CCT8, ITGB1, LCP1, VARS1, TPM3, CROCC, PTGFRN, HNRNPM, ATP1B3, FASN, TPD52L2, HVCN1, PEF1, ADAM10, SPP1, MARCKS, LDHA, SFN, NIBAN2, ITGAM, ADH5, ANXA6, CXCL8, GRB2, C3, PSMD12, CP, NHERF1, SLC2A5, MTHFD1, LAPTM5, AHCY, MELTF, FMNL3, ITGAX, FCGRT, VPS4A, YWHAB, CD2AP, MAN2B1
